Paper: PMC11618686 (part 11 of 12)
Source: Rummagene, which extracts columns of genes from supplementary tables. Genes are given as human symbols even where the study used another organism, and not in the table's order.

Column: 42003_2024_7289_MOESM5_ESM.xlsx-Supplementary_Figure_5_13_xls-gene_id
Genes (1231): AASDHPPT ABCF1 ABHD14B ABLIM1 ABRACL ACADM ACAP2 ACIN1 ACP5 ACSL1 ACSL4 ACTB ACTG1 ACTR2 ACTR3 ADAR ADD1 ADD3 ADK ADPGK ADSS2 AFF4 AFTPH AHNAK AHSA1 AIDA AIM2 AKAP11 AKAP13 AKAP19 AKAP9 AKR1B1 AMBRA1 AMD1 ANAPC11 ANAPC16 ANKRD12 ANTKMT ANXA2R ANXA4 APBB1IP APOBEC3C APOBEC3G APOL6 ARB2A ARFGAP3 ARHGAP15 ARHGAP4 ARHGAP45 ARHGEF3 ARIH2 ARL2 ARL6IP1 ARL6IP5 ARLN ARMC9 ARPC1B ARPC3 ARPC4 ARPC5 ASF1A ASNSD1 ASXL1 ATAD1 ATF6 ATG12 ATM ATP5F1A ATP5F1C ATP5F1E ATP5MC2 ATP5MC3 ATP5MF ATP5MG ATP5MK ATP5PB ATP5PD ATP5PO ATP6V0B ATP6V0E1 BAIAP2L1 BANF1 BANK1 BAZ1B BCAP29 BCAS3 BCL2L14 BCL7C BDP1 BEND5 BEST1 BIRC3 BIRC6 BLNK BLOC1S1 BLOC1S6 BLTP1 BMS1 BMX BNIP2 BOD1L1 BORCS7 BPNT1 BRD2 BRIX1 BRK1 BTAF1 BTG1 BTK BTLA BTN2A2 BTN3A1 BTN3A2 BUD23 C11orf58 C12orf57 C14orf119 C15orf40 C1D C21orf91 CALM2 CALR CAPZA1 CAPZA2 CARD16 CASP1 CASP8 CASP8AP2 CBR1 CBX1 CBX5 CCDC141 CCDC186 CCDC66 CCDC85B CCDC90B CCL5 CCNDBP1 CCNG1 CCNG2 CCR7 CCT2 CCT3 CCT5 CCT6A CCT8 CD164 CD180 CD19 CD22 CD24 CD2AP CD37 CD40 CD46 CD48 CD52 CD53 CD69 CD74 CD79A CD79B CD81 CD83 CD84 CD86 CDC42 CDC42EP3 CDC50A CDK2AP2 CEBPB CELF1 CEP135 CERT1 CHAMP1 CHCHD1 CHCHD10 CHCHD2 CHCHD3 CHD4 CHMP1B CHMP3 CHMP5 CHORDC1 CHTF8 CHURC1 CIAO2A CIAO2B CIRBP CKLF CLIC1 CLINT1 CLK1 CLK4 CLTC CLVS1 CMC2 CNFN CNOT1 CNOT6L CNPY2 CNTRL COA3 COA4 COBLL1 COMMD3 COMMD6 COPB1 COPS5 COPS8 COPS9 COPZ1 COX14 COX17 COX5A COX6A1 COX7C COX8A COXFA4 CPNE1 CRIPT CRLF3 CROCC CRTC3 CSDE1 CSF3R CSNK2B CSTB CTBS CTDNEP1 CTDSP2 CTSB CTSC CTSS CWC15 CXCL8 CXCR4 CXorf38 CYB561D2 CYB5A CYBB CYBC1 CYLD CYSLTR1 DAD1 DAPK1 DAPP1 DARS1 DAZAP1 DAZAP2 DBI DCAF7 DDIT4 DDT DDX17 DDX24 DDX3Y DDX46 DDX5 DDX50 DDX60 DECR1 DEGS1 DERL2 DGKD DHPS DHX9 DMAC1 DMAC2L DNAJA1 DNAJB14 DNAJC10 DNAJC15 DNAJC21 DOCK11 DOCK2 DOP1B DPY30 DTX3L DUS2 DUSP1 DUSP2 DYNC1H1 DYNC1LI1 DYNLL1 DYNLRB1 EBAG9 ECI2 ECPAS EDF1 EEF1A1 EEF1B2 EEF1E1 EFCAB3 EFR3A EHBP1L1 EID1 EIF1 EIF1AY EIF1B EIF2AK2 EIF2S1 EIF3A EIF3E EIF3H EIF3J EIF3K EIF4A2 EIF4B EIF6 ELK4 ELOC EMC3 EMP3 ENY2 EP400 EPB41 EPRS1 EPS15 EPSTI1 ERGIC2 ERGIC3 ESD ETFA ETNK1 ETS1 EVI2A EVI2B EXOSC6 EZH1 EZR FAABTP FAM107B FAM111A FAM13B FAM174C FAM32A FAM76B FAU FBXW11 FCER1G FCGR2C FCRL1 FCRL2 FCRL3 FCRL5 FGFR1OP2 FGL2 FIP1L1 FIS1 FKBP1A FKBP2 FKBP3 FMC1 FNBP4 FNTA FOS FOXP1 FPR1 FRG1 FRYL FTH1 FUBP1 FUS G0S2 G3BP1 GABARAPL2 GADD45B GAPDH GAPT GAREM1 GBP1 GBP4 GBP5 GCDH GDI2 GEMIN7 GINM1 GLIPR1 GLUL GNAI2 GNAI3 GNAS GNG5 GNG7 GOLGA4 GOLGA8A GOLGB1 GOSR1 GPATCH11 GPBP1 GPI GPN3 GPX1 GRIPAP1 GRN GSN GSTO1 GTF2A2 GTF2H5 GTF2I H1-10 H1-2 H1-3 H1-4 H2AC20 H2AZ1 H2AZ2 H3-3A H3-3B H3-5 H4C3 HACD4 HADHA HAX1 HBA2 HBB HERPUD1 HEXIM1 HIGD1A HIGD2A HINT2 HLA-A HLA-B HLA-DMA HLA-DPA1 HLA-DQA1 HLA-DQA2 HLA-DRA HLA-DRB1 HLA-DRB5 HLA-E HMGB1 HMGN1 HNRNPA0 HNRNPA1 HNRNPA1L3 HNRNPA3 HNRNPAB HNRNPF HNRNPH1 HNRNPH3 HOOK2 HSBP1 HSD17B11 HSH2D HSP90AA1 HSPA4 HSPA5 HSPA8 HSPE1 HSPH1 HVCN1 IARS1 ICAM2 ICE2 ID3 IDS IER2 IER3IP1 IFI16 IFIH1 IFIT2 IFIT3 IFITM2 IFNGR2 IKZF3 IL16 IL2RG ILK ILRUN IMP4 IMPDH2 ING4 INO80 INTS8 IP6K2 IRAG2 IRAK4 IRF1 IRF2 IRF8 ITGB1 ITPR2 IWS1 JCHAIN JPT1 JTB JUN JUNB JUND KARS1 KAT6A KDM5B KIAA0040 KIF20B KLF2 KLF6 KMT2A KMT2C KMT5B KRCC1 KRIT1 LACTB LAPTM5 LARS1 LBH LCP1 LDHB LIMD2 LIN7C LMAN1 LMAN2 LNPEP LRIF1 LRRK2 LSM2 LSM5 LSM6 LSP1 LTN1 LUC7L3 LY86 LYRM7 LYSMD2 LYZ MACF1 MACROH2A1 MAF1 MALT1 MAMDC2 MAP1LC3B2 MAP3K8 MARCHF1 MARCHF7 MAT2A MAT2B MBNL1 MBNL3 MCM3 MCTS1 MDH1 MDN1 MECOM MED1 MEF2D METTL23 METTL8 MGME1 MGST3 MIA2 MIA3 MICOS10 MICOS13 MICU1 MIF MIS18BP1 MITD1 MMADHC MMP24OS MOB1A MORC3 MPEG1 MPHOSPH8 MPLKIP MPV17 MRM2 MRPL18 MRPL20 MRPL34 MRPL4 MRPL42 MRPL43 MRPL51 MRPL52 MRPL57 MRPS14 MRPS18B MRPS18C MRPS23 MRPS5 MRPS6 MS4A1 MSI2 MSL3 MT-ATP6 MT-ATP8 MT-CO1 MT-CO2 MT-CO3 MT-CYB MT-ND3 MT-ND4 MT-ND4L MT-ND6 MT2A MTCH2 MTIF3 MTLN MTPN MTREX MX2 MYC MYCBP2 MYL12A MYL12B MYL6 MYO9B N4BP2L2 NAA10 NAA50 NABP1 NACA NAMPT NAP1L1 NAPA NARS1 NASP NBEAL1 NCBP2 NCBP2AS2 NCKAP1L NCOA3 NCOA4 NCOR2 NDUFA1 NDUFA11 NDUFA13 NDUFA8 NDUFA9 NDUFAB1 NDUFAF3 NDUFAF4 NDUFAF8 NDUFB1 NDUFB2 NDUFB3 NDUFB4 NDUFB5 NDUFB6 NDUFB8 NDUFB9 NDUFC1 NDUFC2 NDUFS4 NDUFS5 NDUFS6 NEDD8 NEMF NFKBIA NIBAN3 NICOL1 NIFK NIN NIPA2 NME1 NME3 NMI NOC3L NOL8 NOP10 NOP14 NOP53 NSA2 NSMCE3 NSUN6 NUB1 NUDC NUDT21 NUDT5 NUMA1 NUP42 NUP50 NUP62 OAS1 OAS2 OAZ1 OGA OGT OOEP OPTN ORMDL2 OSBPL8 OSGEP OST4 OSTC OSTF1 OTUD1 P2RX5 P2RY10 PA2G4 PABPC3 PAK2 PARK7 PARP1 PARP14 PARP9 PCBP2 PCIF1 PCM1 PCMT1 PDCD10 PDCD6 PDCD6IP PDCD7 PDHA1 PDHB PDZD2 PEBP1 PELI1 PET100 PFDN2 PFDN5 PFDN6 PFN1 PHF11 PHF20L1 PHF6 PIGS PIK3AP1 PIKFYVE PITPNB PLAAT4 PLAC8 PLEK PLEKHA2 PLEKHA7 PLEKHF2 PLEKHG1 PLP2 PMAIP1 PMVK PNPT1 PNRC2 POLR2B POLR2L POLR3K POMP PPHLN1 PPIA PPIP5K2 PPM1K PPP1CB PPP1R10 PPP1R15A PPP1R18 PPP1R2 PPP1R21 PPP2CA PPWD1 PRDX1 PRDX2 PRDX3 PRDX6 PRELID1 PRKACB PRKDC PRP4K PRPF8 PRR13 PRR14L PRRC2C PSENEN PSIP1 PSMA1 PSMA2 PSMA4 PSMA5 PSMB2 PSMB3 PSMB8 PSMB9 PSMC6 PSMD12 PSMD8 PSME3IP1 PSMG2 PTBP3 PTCD3 PTGES3 PTMA PTP4A1 PTP4A2 PTPN18 PTPN6 PTPRC PUM2 PUS7L PYCARD PYCR2 QARS1 QRSL1 RAB11A RAB18 RAB29 RAB30 RAB5C RAB5IF RABGAP1L RAC2 RACK1 RAD17 RALGPS2 RAN RANBP1 RANBP2 RAP1A RASAL2 RASGRP1 RASSF3 RBFOX2 RBIS RBM25 RBM26 RBM3 RBM38 RBM5 RBM8A RBX1 RCSD1 RDH11 RECQL REEP5 RESF1 REX1BD REXO2 RFC1 RFX5 RGS2 RHBDF2 RHEX RHOQ RICTOR RIGI RIN3 RINL RIPOR2 RLF RLIM RNASE6 RNASEH2B RNASEH2C RNASET2 RNF149 RNF166 RNF213 RNF44 RNF7 RNGTT RNPC3 RNPS1 RO60 RPAP3 RPF2 RPL10 RPL10A RPL11 RPL12 RPL13 RPL13A RPL14 RPL15 RPL18 RPL18A RPL19 RPL21 RPL22 RPL22L1 RPL23 RPL24 RPL26 RPL27 RPL27A RPL28 RPL29 RPL3 RPL30 RPL34 RPL35 RPL35A RPL36 RPL36A RPL37 RPL37A RPL38 RPL4 RPL41 RPL5 RPL6 RPL7 RPL7A RPL7L1 RPL8 RPL9 RPLP0 RPLP1 RPLP2 RPN1 RPS10 RPS11 RPS12 RPS13 RPS15A RPS16 RPS17 RPS18 RPS19 RPS20 RPS21 RPS23 RPS24 RPS25 RPS26 RPS27A RPS27L RPS28 RPS29 RPS3 RPS3A RPS4Y1 RPS5 RPS6 RPS6KB1 RPS7 RPS8 RPS9 RPSA RSRC2 RTF2 RTN3 RTRAF RUNX3 S100A10 S1PR4 SACM1L SAMD9 SAMD9L SAMHD1 SAP30BP SARAF SARS1 SBDS SCAF11 SCAF8 SCIMP SCNM1 SCP2 SDHA SDHAF2 SDHD SEC11A SEC61B SELENOF SELENOH SELENOT SELL SEPTIN1 SEPTIN6 SEPTIN7 SERP1 SERPINB1 SET SETX SFT2D1 SFT2D2 SH3BGRL SH3BP5 SH3GLB1 SH3KBP1 SHFL SHISA5 SHPRH SIKE1 SIT1 SKAP2 SLAMF6 SLC25A3 SLC2A3 SLC35F1 SLC38A1 SLC38A2 SLC44A2 SLIRP SLTM SMARCA2 SMARCAD1 SMARCB1 SMARCC2 SMC1A SMC6 SMDT1 SMG1 SMIM15 SMIM26 SMIM7 SMU1 SNAPIN SNRNP200 SNRNP27 SNRPA SNRPB2 SNRPD3 SNRPE SNRPF SNRPN SNX1 SNX10 SNX5 SOD1 SOD2 SP140 SPCS2 SPCS3 SPIB SPINT2 SPOPL SPTBN1 SRGN SRRM1 SRSF1 SRSF3 SRSF4 SRSF6 SRSF9 SSB SSPN SSR2 SSR3 SSR4 ST13 ST6GAL1 STAG2 STAP1 STAT1 STAT2 STIP1 STK17B STMP1 STX16 STX7 SUCLG1 SUDS3 SUMO2 SUPT16H SUPT4H1 SUPT5H SUZ12 SYNCRIP SYNE2 SYNRG SYTL1 TAF15 TAF9 TALDO1 TAP1 TAP2 TARS1 TASOR TCEA1 TCF25 TCHP TENT2 TEX14 TFDP1 TFEC TGFB1 THAP5 THOC2 THOC7 TIA1 TIAL1 TIMM10 TIMM8B TIMM9 TLE5 TLR10 TLR6 TMBIM4 TMCO1 TMED10 TMEM107 TMEM123 TMEM14B TMEM154 TMEM167A TMEM167B TMEM170A TMEM205 TMEM256 TMEM273 TMEM60 TMSB10 TMSB4X TMT1A TMX3 TNFAIP8 TNFSF10 TNKS2 TNRC6B TOMM20 TOMM7 TOMM70 TOP2B TPD52 TPM4 TPP1 TPR TPT1 TRANK1 TRIM22 TRIM38 TRIM56 TRIM69 TRIP12 TRMT10C TRMT112 TRMT13 TRPM7 TRRAP TSC22D3 TSLIG2 TSN TSNAX TSPYL2 TSTD1 TTC3 TTN TUBA1B TUBB TUFM TULP4 TUT4 TUT7 TWF2 TXNDC12 TXNDC17 TXNDC9 TXNIP TXNRD1 TYMP UBA52 UBA6 UBALD2 UBAP2L UBE2D2 UBE2D3 UBE2E1 UBE2L6 UBE2V2 UBE3C UBL5 UBLCP1 UBR5 UGP2 UHMK1 UNC119 UNC50 UPF3B UQCR10 UQCR11 UQCRB UQCRC1 UQCRC2 UQCRFS1 UQCRH UQCRHL USO1 USP24 USP28 USP34 UTP6 UXT VAMP2 VBP1 VCL VCPIP1 VEZF1 VIM VMA21 VPREB3 VPS13C VPS35 VPS36 VPS41 VRK1 VSIR WARS1 WASHC4 WDFY1 WDR11 WDR83OS WIPF1 WSB1 XAF1 XIAP XPO1 XRCC5 XRCC6 XRN1 YBEY YIPF4 YPEL3 YWHAQ YWHAZ YY1 ZBTB1 ZBTB38 ZC3H13 ZC3H15 ZDHHC20 ZDHHC21 ZFAND6 ZFP36L1 ZFP36L2 ZMYM4 ZNF106 ZNF146 ZNF217 ZNF22 ZNF33A ZNF37A ZNF480 ZNF506 ZNF581 ZNF593 ZNF655 ZNF706 ZNF770 ZNF860 ZNF90 ZNRD2

Column: 42003_2024_7289_MOESM5_ESM.xlsx-Supplementary_Figure_5_14_xls-gene_id
Genes (926): ABHD14B ABI1 ABRACL ACAP1 ACP5 ACTG1 ACTR2 ACTR3 ADSS2 AHNAK AIF1 AK6 AKAP11 AKAP19 AKAP9 ALOX5AP AMBRA1 AMD1 ANAPC13 ANAPC16 ANKRD12 ANXA2 ANXA4 APH1A APOBEC3C APOBEC3G ARB2A ARHGAP30 ARHGAP4 ARHGAP45 ARIH2 ARL4C ARL6IP1 ARL6IP5 ARLN ARMC9 ARPC1B ARPC2 ARPC3 ARPC4 ARPC5 ARRDC1 ASF1A ASXL1 ATP1B3 ATP5F1C ATP5F1E ATP5MF ATP5MG ATP5PB ATP5PD ATP5PO ATP6V0E1 BABAM1 BAIAP2L1 BANF1 BASP1 BCAS3 BCL2L14 BIRC3 BLCAP BLOC1S1 BMX BRD2 BRD4 BRK1 BTG1 BTN2A2 BTN3A1 BTN3A2 C14orf119 C19orf38 C19orf53 C1D C1orf122 C5orf15 CALM2 CALR CAP1 CAPZA2 CAPZB CARHSP1 CCDC174 CCDC57 CCDC90B CCNDBP1 CCNH CCNL1 CCS CCT2 CCT3 CCT5 CCT6A CCT8 CD180 CD1C CD24 CD37 CD40 CD46 CD48 CD52 CD53 CD63 CD74 CD79A CD79B CD81 CD86 CDC42EP3 CDCA7L CDK11B CDK12 CENPX CFDP1 CHCHD2 CHCHD3 CHD2 CHD4 CHMP1A CHMP1B CHORDC1 CHTF8 CHURC1 CIAO2A CIAO2B CIB1 CIRBP CKLF CLIC1 CLINT1 CLPP CLTA CLVS1 CMC2 CMTM2 CMTR1 CNFN CNIH1 CNOT1 COA3 COMMD3 COMMD6 COMMD7 COPB1 COPE COPS5 COPS6 COPS9 COPZ1 CORO1A CORO1B COX14 COX17 COX5A COX6A1 COX6C COX7C COX8A COXFA4 CPNE1 CRLF3 CROCC CRTC3 CSF3R CSNK1G2 CSNK2B CSTB CTDNEP1 CTSB CTSC CXCL8 CYB561D2 CYB5A CYB5R3 CYBB CYBC1 CZIB DAD1 DAPK1 DAPP1 DARS1 DAZAP2 DBI DCPS DCTPP1 DCXR DDAH2 DDT DDX21 DDX5 DECR1 DGKD DGUOK DHPS DHX16 DMAC1 DMAC2L DNAJA1 DNAJB1 DNAJC19 DPY30 DR1 DUSP1 DUSP2 DYNC1H1 DYNC1I2 DYNLL1 DYRK4 EBAG9 ECHS1 EDF1 EEF1A1 EEF1B2 EEF1E1 EFCAB3 EHBP1L1 EIF1 EIF1B EIF3K EIF4B EIF6 ELF2 ELOB ELOC ELP5 EMC7 EMG1 EMP3 ENSA ENY2 EP400 EPRS1 ERH ESD EVI2A EVI2B EXOSC6 EZR FAM174C FAU FCER1G FCN1 FCRL2 FCRLA FDFT1 FDPS FGFR1OP2 FIP1L1 FIS1 FKBP1A FKBP3 FNBP4 FNTA FRG1 FTL G0S2 GABARAPL2 GAPDH GAPT GAREM1 GATAD1 GCDH GDI2 GEMIN7 GID8 GLIPR1 GLIPR2 GLOD4 GNAI2 GNAI3 GNAS GNB1 GNG5 GNLY GOLGA2 GOLGA4 GOLGB1 GORASP2 GPATCH11 GPI GPR18 GPX1 GPX4 GRK2 GSTO1 GSTP1 GTF2H5 GUSB H1-10 H1-2 H1-3 H1-4 H2AZ1 H2AZ2 H2BC21 H3-3A H3-3B H3-5 H4C3 HAX1 HBB HCFC1R1 HCST HDDC2 HEBP2 HERPUD1 HEXIM1 HIGD2A HIKESHI HINT2 HLA-A HLA-B HLA-DMA HLA-DPA1 HLA-DQA1 HLA-DQA2 HLA-DRA HLA-DRB5 HLA-E HMGB1 HNRNPA1 HNRNPA1L3 HNRNPA2B1 HNRNPA3 HNRNPH3 HOOK2 HPS1 HSBP1 HSD17B11 HSDL2 HSP90AA1 HSPA4 HSPA8 HSPE1 HSPH1 HTATIP2 HVCN1 ID3 IDS IER2 IER3IP1 IL2RG ILK ING3 ING4 IRAG2 IRF1 IRF2 IRF7 ISG15 ISG20 ITGB1 ITGB2 ITM2C ITSN2 JAGN1 JCHAIN JPT1 JTB JUNB JUND KARS1 KDM5B KIAA0040 KLF10 KLF2 KLF6 KMT2A KMT2C LAMTOR2 LAMTOR4 LAPTM5 LARS1 LAT2 LBH LDHB LGALS1 LILRB2 LIMD2 LIMK1 LIPA LRIF1 LRP10 LSM10 LSM2 LSM6 LTAP1 LUC7L3 LY6E LY86 LYZ MACROH2A1 MAMDC2 MAP1LC3B2 MAP4K4 MARCHF1 MARCHF7 MDH1 MECOM MED15 MED25 MEF2D METTL17 METTL5 MGME1 MGST3 MICOS10 MICOS13 MIEN1 MIF MITD1 MKRN1 MLLT6 MMADHC MMP24OS MPEG1 MPLKIP MRPL18 MRPL20 MRPL21 MRPL3 MRPL34 MRPL36 MRPL40 MRPL42 MRPL43 MRPL51 MRPL52 MRPL57 MRPS12 MRPS16 MRPS18B MRPS18C MRPS21 MRPS26 MRPS5 MRPS6 MS4A1 MT-ATP8 MT-CYB MT-ND4 MT-ND4L MT-ND5 MTLN MTPN MTREX MUS81 MYL12A MYL12B MYL6 MZB1 N4BP2L1 NAA10 NAA38 NACA NAGK NAMPT NAP1L1 NAPA NARS1 NASP NBEAL1 NBPF14 NCBP2AS2 NCKAP1L NCOR2 NDUFA1 NDUFA11 NDUFA13 NDUFA9 NDUFAB1 NDUFAF3 NDUFB1 NDUFB2 NDUFB3 NDUFB4 NDUFB5 NDUFB6 NDUFB8 NDUFC1 NDUFC2 NDUFS2 NDUFS4 NDUFS6 NECAP2 NEDD8 NFE2L2 NFKBIA NFYB NIBAN3 NICOL1 NKAP NKG7 NME1 NME4 NMI NOC3L NOL8 NOP10 NOP53 NOP56 NOSIP NPC2 NSA2 NSL1 NSMCE3 NSUN5 NUDT2 NUDT4 NUDT5 NUP42 OAS1 OAZ1 OGA OOEP OSBPL11 OST4 OSTC P2RX5 PA2G4 PABPC3 PAF1 PARK7 PCMT1 PDCD10 PDCD6 PDE4B PDHA1 PDHB PDIA6 PDLIM2 PDRG1 PDZD2 PELI1 PET100 PFDN5 PGRMC2 PHB1 PHF6 PIGF PLAAT4 PLAC8 PLEK PLEKHA7 PLEKHG1 PLEKHJ1 PLPP5 PMAIP1 PMVK PNOC PNRC1 POLR2F POLR2I POLR2J POLR2K POLR2L POLR3GL POLR3K POU2AF1 PPA1 PPIA PPM1K PPP1CA PPP1R14A PPP1R15A PPP1R18 PPP2CA PPP4C PRDX1 PRDX2 PRDX3 PRELID1 PRKCSH PRMT1 PRPF19 PRR13 PRRC2C PSENEN PSMA1 PSMA2 PSMB2 PSMB3 PSMB4 PSMB6 PSMB8 PSMB9 PSMC6 PSMD13 PSME1 PSME3IP1 PSMF1 PTEN PTK2B PTMA PTP4A1 PTP4A2 PTPN18 PTPN6 PTRHD1 PUF60 PYCARD QARS1 QRSL1 RAB11A RAB18 RAB5C RAB5IF RAC2 RACK1 RAD17 RALA RAP1A RASA3 RASAL2 RBFA RBFOX2 RBIS RBM22 RBM3 RBM38 RBX1 RDH11 RECQL REEP5 RESF1 RFXANK RHBDF2 RHEX RHOG RILPL2 RIN3 RINL RLIM RNASE6 RNASEH2C RNASET2 RNF113A RNF141 RNF149 RNF166 RNF7 RO60 RPL10 RPL11 RPL12 RPL13 RPL13A RPL14 RPL18 RPL18A RPL19 RPL21 RPL22 RPL22L1 RPL23 RPL23A RPL24 RPL26 RPL27 RPL27A RPL28 RPL3 RPL30 RPL34 RPL35 RPL35A RPL36 RPL36A RPL37 RPL37A RPL38 RPL4 RPL41 RPL5 RPL6 RPL7 RPL7A RPL8 RPL9 RPLP0 RPLP1 RPLP2 RPS10 RPS11 RPS12 RPS13 RPS15A RPS16 RPS17 RPS18 RPS19 RPS20 RPS21 RPS23 RPS25 RPS26 RPS27A RPS27L RPS28 RPS29 RPS3 RPS3A RPS4Y1 RPS5 RPS6 RPS7 RPS8 RPSA RPSA2 RPUSD3 RRAGA RSRP1 RTF2 RTRAF RUNX3 S100A10 S100A11 S100A4 S100A6 S100A8 S100A9 S1PR4 SAMD9 SARS1 SAT1 SBDS SDF2 SDHA SDHD SEC11A SEC13 SEC61B SELENOH SELENOW SELL SEPTIN1 SEPTIN6 SEPTIN7 SERP1 SERPINA1 SET SF3B1 SFSWAP SFT2D1 SHFL SHISA5 SHMT2 SIGIRR SIRAL2 SIT1 SIVA1 SKIC8 SKP1 SLC25A11 SLC25A3 SLC2A6 SLC35F1 SMC6 SMIM26 SMIM29 SMIM7 SNRNP25 SNRNP27 SNRNP35 SNRPB SNRPB2 SNRPC SNRPD3 SNRPF SNRPG SNRPN SNW1 SNX1 SNX5 SNX6 SOD1 SOD2 SPCS2 SPIB SPINT2 SPTBN1 SRI SRPK1 SRSF1 SRSF11 SRSF6 SS18L2 SSB SSBP1 SSPN SSR3 SSR4 ST3GAL5 STAP1 STARD7 STIP1 STMP1 STX7 SUCLG1 SUGT1 SUMO2 SUN2 SUPT4H1 SUPT5H SUSD3 SVBP SYNCRIP SYNRG TAF11 TAF12 TAF15 TAF9 TAGLN2 TALDO1 TAP2 TBCB TCEA1 TCEAL8 TCF25 TECPR1 TEX14 THOC2 THOC7 TIA1 TIMM10 TIMM8B TIMM9 TLE5 TLR10 TMBIM4 TMCO1 TMED4 TMEM134 TMEM141 TMEM14B TMEM167B TMEM205 TMEM256 TMEM60 TMPO TMSB10 TMSB4X TMT1A TNFAIP8 TNFSF10 TOMM20 TP53I13 TPD52 TPM4 TPP1 TPRKB TPT1 TRAFD1 TRAPPC1 TRAPPC2L TRIP12 TRMT10C TRMT112 TSC22D3 TSC22D4 TSPAN3 TSPAN33 TSPO TSTD1 TTN TUBA1A TUBA1B TUBB TUSC2 TUT4 TUT7 TWF2 TXN TXNDC9 TXNIP TXNRD1 TYMP U2AF1L4 UBA52 UBE2L6 UBE2V2 UBE3C UBL5 UBQLN1 UFC1 UGP2 UNC119 UQCC3 UQCR10 UQCR11 UQCRB UQCRC2 UQCRHL USE1 USP15 UTP23 UTP6 VAMP2 VAMP8 VDAC1 VIM VPREB3 VPS28 WAPL WASF2 WDFY4 WDR1 WDR83OS WHAMM XPO1 YARS1 ZBTB20 ZC3H13 ZC3H7B ZFP36L2 ZMAT2 ZMYM4 ZNF106 ZNF581 ZNF652 ZNF655 ZNF706 ZNF90 ZNHIT1 ZNRD2

Column: 42003_2024_7289_MOESM5_ESM.xlsx-Supplementary_Figure_5_15_xls-gene_id
Genes (917): ABCE1 ABTB1 ACADM ACAP2 ACBD3 ACIN1 ACSL4 ACTB ACTR2 ACTR3 ADAM17 ADAR ADD1 ADD3 AFF3 AFTPH AHCYL1 AIF1 AIM2 AIMP1 AKAP13 ALKBH7 ANAPC4 ANKRD13A ANKRD44 ANP32B ANP32E ANTXR2 ANXA2 AP3B1 APBB1IP APEX1 API5 APOBEC3C APOBEC3G APOL3 APOL6 APPL1 ARAP2 ARFIP1 ARHGAP5 ARHGDIB ARHGEF3 ARID1A ARL4C ARPC5 ARPP19 ARRDC1 ASAP1 ASH1L ASXL1 ATF2 ATF6 ATF7IP ATIC ATM ATP11B ATP5F1D ATP6AP2 ATRX BACH1 BANK1 BASP1 BAZ1B BAZ2A BBX BCL2 BET1 BIRC3 BIRC6 BLCAP BLOC1S6 BLTP1 BLTP2 BMP2K BNIP2 BOD1L1 BPNT1 BPTF BRD2 BROX BTAF1 BTG1 BTK BTLA BZW1 C11orf58 C19orf38 C1GALT1 C1orf162 CACYBP CALCOCO2 CALM1 CALM2 CALR CAMK2D CAMLG CAPZA1 CARD16 CASC3 CASP8AP2 CCDC141 CCDC47 CCDC88C CCL5 CCNG1 CCNG2 CCNI CCNL2 CCNT2 CCSER2 CD164 CD180 CD24 CD2AP CD48 CD52 CD69 CD74 CD83 CD84 CD99 CDC42 CDC42SE2 CDC5L CDC73 CDK12 CDK14 CDK2AP2 CDV3 CEBPB CEBPZOS CELF1 CELF2 CENPX CEP350 CFLAR CGGBP1 CHCHD10 CHD6 CHMP1A CLEC2D CLIC4 CLK1 CLK4 CLNS1A CMTM2 CNOT6L CNST CNTRL COBLL1 COPS6 CORO1A COTL1 COX20 CREBBP CRYBG1 CSDE1 CSF3R CSNK1G2 CSNK1G3 CSRNP1 CTNNA1 CUL4B CWC22 CXCL8 CXCR2 CXCR4 CXXC5 CYB5R3 CYBB CYBC1 CYFIP2 CYLD CYSLTR1 DAAM1 DAPP1 DAZAP2 DCTN1 DCTN2 DDX17 DDX18 DDX3Y DDX42 DDX46 DDX6 DDX60L DECR1 DENND5B DERL1 DHX29 DHX36 DHX9 DICER1 DIS3 DKC1 DMTF1 DNAJB14 DNAJC15 DNM1L DOCK10 DOCK11 DOCK8 DPH3 DPP7 DTX3L DUSP1 DUSP2 DYNLRB1 DYRK1A DYRK2 E2F5 EBPL ECHDC1 ECHS1 EEF1B2 EEF2 EFCAB14 EID1 EIF1 EIF2AK2 EIF2S3 EIF3E EIF3J EIF4A2 EIF4B EIF4G2 ELK4 ELOB EMB EML4 EMP3 EPRS1 EPS15 EPSTI1 ERAP2 ERBIN ERGIC2 ESCO1 ETF1 ETNK1 ETS1 EVI2B EZH1 FAM107B FAM111A FAM50A FAM76B FBXL15 FBXW11 FCGR2C FCGR3B FCMR FCN1 FCRL1 FCRL3 FGL2 FLII FLOT1 FNBP1 FOS FOXJ3 FOXN2 FOXP1 FPR1 FRYL FTH1 FTL FUBP1 FUS G0S2 G3BP1 GALNT1 GAPDH GAPT GBP1 GBP2 GBP4 GBP5 GDI2 GLS GLYR1 GNA13 GNAS GNB1 GNG7 GNLY GOLGA8A GOLM2 GOSR1 GPATCH11 GPBP1 GPBP1L1 GPR174 GRIPAP1 GRK3 GRSF1 GSPT1 GSTP1 GTF2I GUSB H1-2 H1-3 H1-4 H2AC20 H2AZ2 H2BC21 H3-3A H3-3B H4C3 HACD4 HADHA HBA1 HBA2 HBB HECA HECTD1 HERC1 HERC2 HERPUD2 HIF1A HIPK2 HIVEP1 HLA-A HLA-DQB2 HLA-DRB1 HLA-F HMGB2 HNRNPA1L3 HNRNPA2B1 HNRNPA3 HNRNPAB HNRNPC HNRNPH1 HNRNPM HNRNPUL1 HPF1 HPS1 HSP90AA1 HSP90AB1 HUWE1 ICE1 IER2 IFI44L IFIH1 IFIT2 IFIT3 IFITM2 IFITM3 IFNAR1 IGBP1 IKZF3 ILRUN IMPDH2 ING3 INTS8 IPO7 IQSEC1 ITCH ITGA4 ITM2B ITM2C JADE2 JAK1 JAML JMJD1C JUN JUNB JUND KAT2B KAT6A KDELR1 KDM3B KDM5A KHDRBS1 KIAA0040 KIF20B KIF5B KLF13 KLF6 KMT2A KMT5B KPNA2 KPNB1 KRCC1 KTN1 LACTB LAMTOR4 LARP1 LBR LCP1 LILRB2 LIMD2 LIMK1 LNPEP LPGAT1 LRP10 LRRFIP1 LRRK2 LSG1 LSP1 LTAP1 LTB LYN LYRM7 LYSMD2 LYST MACF1 MAGOHB MALT1 MAN1A2 MANBA MAP4 MAPKAP1 MARCKS MAT2A MAT2B MBNL1 MBNL2 MBNL3 MBTPS1 MDM2 MDN1 MED1 MED13L MED15 MED25 MEF2A MEGF9 METTL8 MIA3 MICU1 MIF MIIP MIS18BP1 MOB1A MORC3 MRPS35 MSH2 MSI2 MSL3 MSN MT-CO1 MT-CO2 MT-CO3 MT-CYB MT-ND3 MT-ND6 MT2A MTIF3 MTPN MUS81 MX1 MX2 MYADM MYCBP2 MYH9 N4BP2L2 NAE1 NAP1L1 NAP1L4 NASP NBN NCBP2AS2 NCOA3 NDUFA13 NDUFAF4 NDUFB2 NDUFB5 NDUFB8 NDUFC2 NEDD8 NFKBIA NIBAN3 NIFK NIN NINJ1 NIT2 NKG7 NKTR NLRC5 NNT NOC3L NONO NOP10 NOP14 NOP53 NOP58 NPAT NPEPPS NR1D2 NR1H2 NSUN5 NSUN6 NT5C3A NUB1 NUP62 OAS2 OCIAD2 OGT ORC3 OSBPL10 OSBPL8 OSBPL9 P2RY10 PABPC1 PARP1 PARP14 PARP15 PARP9 PAX5 PCBP1 PCBP2 PCM1 PCMTD1 PDCD2 PDCD4 PDCD6IP PDE4B PFN1 PGAM1 PHC3 PHF11 PHF3 PIAS1 PICALM PIGF PIK3AP1 PIKFYVE PIP4K2A PJA2 PLAC8 PLCG2 PLD4 PLEK PLEKHA2 PLEKHA3 PLEKHF2 PLEKHJ1 PLEKHO1 PMPCB PNN PNPLA8 PNPT1 PNRC1 PNRC2 POLDIP2 POLR2B POLR2J PPDPF PPP1CA PPP1CB PPP1CC PPP1R10 PPP1R15A PPP1R16B PPP2R2D PPP2R5E PPP3CA PPP6R3 PPWD1 PRDM2 PRKACB PRKD3 PRKDC PRP4K PRPF3 PRPF40A PRPF6 PRPF8 PRR13 PRRC2C PSAP PSMA4 PSMA5 PSME1 PSMG2 PTGES3 PTMA PTP4A2 PTPN1 PTPN22 PTPRC PUF60 PURA R3HDM2 RAB10 RAB29 RAB30 RAC2 RAD23B RALGPS2 RANBP2 RANBP6 RASA2 RASGRP1 RASGRP3 RASSF5 RB1 RB1CC1 RBM26 RBMX RCAN3 RDH11 REL RESF1 RFC1 RFXANK RGS2 RICTOR RIGI RIN3 RIPOR2 RNASET2 RNF145 RNF213 RNF6 RNPC3 RO60 RPAP3 RPL10A RPL19 RPL22 RPL22L1 RPL23 RPL23A RPL24 RPL27 RPL29 RPL30 RPL31 RPL35A RPL37 RPL37A RPL38 RPL4 RPL41 RPL5 RPL6 RPL7A RPLP0 RPLP1 RPS11 RPS12 RPS13 RPS16 RPS20 RPS21 RPS23 RPS24 RPS26 RPS27A RPS29 RPS3 RPS4Y1 RPS5 RPS6 RPS8 RPS9 RPSA RPSA2 RSL1D1 RSL24D1 S100A12 S100A4 S100A8 S100A9 SACM1L SAFB SAMD9 SAMD9L SAV1 SCAF11 SCAF8 SCIMP SEC13 SEC31A SEC63 SELENOF SELENOH SELENOT SERF2 SERINC1 SERPINA1 SET SETD2 SETDB2 SETX SF3B1 SFT2D2 SGPP1 SH3BGRL SH3BGRL3 SH3KBP1 SHKBP1 SHPRH SIGIRR SIKE1 SIPA1 SKAP2 SKIC3 SKP1 SLAMF6 SLC25A11 SLC25A3 SLC25A5 SLC2A6 SLC38A1 SLF2 SLIRP SLU7 SMARCA5 SMARCC1 SMC5 SMCHD1 SMG1 SMNDC1 SMU1 SNX10 SNX6 SOCS4 SOS1 SP140 SPCS3 SPEN SPG11 SPPL2A SPTBN1 SREK1IP1 SRGN SRP54 SRRM2 SRSF10 SRSF11 SRSF3 SRSF5 SSR1 ST3GAL5 ST6GAL1 STAG1 STAG2 STARD7 STAT1 STAT2 STK17B STK4 STRBP STXBP2 STXBP3 SUN2 SUPT20H SWAP70 SYNE2 SYNGR2 SYNRG TACC1 TAF15 TAF1D TAGLN2 TAOK3 TASOR TAX1BP1 TBC1D1 TBC1D15 TBC1D5 TBC1D9 TBCB TBCC TCEAL8 TCF4 TCP1 TCP11L2 TECPR1 TENT2 TES TFAM TGOLN2 THAP5 THEMIS2 THOC2 TIA1 TIAL1 TLN1 TM9SF3 TMA16 TMA7 TMEM107 TMEM123 TMEM131 TMEM141 TMEM154 TMEM167A TMEM170A TMEM175 TMEM248 TMF1 TMOD3 TMSB10 TMT1A TMX3 TNFAIP8 TNFRSF13C TNKS2 TNPO1 TNRC6A TOP1 TOP2B TPR TPT1 TRA2A TRAF5 TRAM1 TRANK1 TRAPPC10 TRIM22 TRIM38 TRIM69 TRIO TRIP12 TRMT13 TRPM7 TRRAP TSC22D3 TSLIG2 TSPAN3 TTC14 TTC3 TTN TUBGCP2 TULP4 TUT4 TXNIP TYK2 TYROBP U2AF1L4 UBA2 UBA52 UBA6 UBC UBE2A UBE2B UBE2H UBLCP1 UBN1 UBR2 UCP2 UFL1 UFM1 UHMK1 UQCR10 UQCR11 UQCRB USF3 USP10 USP24 USP3 USP34 USP48 USP9X UTRN VBP1 VCPIP1 VHL VNN2 VPREB3 VPS13A VPS13C VPS36 VRK1 VRK2 VSIR WAC WAPL WARS1 WASHC4 WDFY1 WDFY4 WDR11 WIPF1 WNK1 WSB1 XAF1 XIAP XPO1 XRN1 YME1L1 YWHAE YWHAZ ZBED5 ZBTB20 ZBTB44 ZC2HC1A ZC3H14 ZC3H7A ZC3H7B ZCCHC8 ZCRB1 ZDHHC20 ZDHHC21 ZDHHC6 ZFAND6 ZFC3H1 ZFP36L1 ZMYND11 ZNF107 ZNF146 ZNF217 ZNF22 ZNF24 ZNF267 ZNF292 ZNF638 ZNF644 ZNF652 ZNF860 ZNF92 ZYX

Column: 42003_2024_7289_MOESM5_ESM.xlsx-Supplementary_Figure_5_17_xls-gene_id
Genes (981): AAAS ABCA7 ABCF1 ABRACL ACAP1 ACIN1 ACP5 ACTG1 ACTR1A ADI1 AHR AKR1A1 AKT3 ANKFY1 ANKRD36C ANKRD37 ANKRD44 ANP32E ANXA2 ANXA5 ANXA6 AOAH AP3B1 APBB1 APEX1 APH1A APOBEC3C APOL3 APOL6 ARB2A ARF6 ARFGAP1 ARGLU1 ARHGAP15 ARHGAP26 ARHGAP30 ARHGAP45 ARHGAP9 ARID1B ARIH1 ARL15 ARL4C ARL5A ARL6IP1 ARLN ARPC3 ARPC4 ARPC5 ARRDC1 ARRDC3 ARSA ASCL2 ATF4 ATP11B ATP5F1E ATP5IF1 ATP5ME ATP5MF ATP5MG ATP5MJ ATP5MK ATP5PB ATP5PD ATP5PO ATP6V1C1 ATP8B2 ATRAID ATRX ATXN7L3 ATXN7L3B AURKAIP1 B2M BATF BAX BAZ2A BBLN BBS2 BBX BCAS3 BCLAF1 BIK BIN2 BIRC3 BIRC6 BLOC1S1 BMS1 BOLA3 BRAF BRD7 BRD8 BRK1 BST2 BTBD9 BTN3A2 C11orf24 C16orf54 C19orf53 C1orf162 C21orf91 C22orf39 CALM2 CAPG CAPNS1 CARD16 CASP4 CBFA2T3 CBX3 CCDC137 CCDC32 CCDC85B CCNG2 CCNI CCPG1 CCSER2 CCT5 CCT7 CD2 CD247 CD27 CD37 CD3G CD44 CD52 CD63 CD79A CD79B CD84 CD99 CDC123 CDC23 CDC42 CDC42EP3 CDC42SE2 CDK13 CEBPZOS CEMIP2 CEP164 CEP290 CFLAR CFP CHCHD1 CHD1 CHD4 CHMP4A CHMP5 CHMP6 CHORDC1 CHTF8 CHTOP CHURC1 CIAO2A CIAO2B CKLF CLASP2 CLASRP CLIC1 CLK4 CMTM3 CNN2 CNOT4 CNP CNPY2 CNPY3 COA3 COA8 COG4 COG5 COMMD10 COMMD3 COMMD6 COMMD9 COP1 COPE COPS5 COPS6 COPS8 COPZ1 COQ6 CORO7 COX5B COX6A1 COX6C COX7A2 COX7B COX7C COX8A CPSF2 CPSF3 CPTP CRTAM CRTC3 CSAD CSRNP1 CTDSP2 CTSD CTSH CUTA CUTC CXCL8 CYBC1 CYC1 CYCS DAD1 DBNL DCAF7 DCAF8 DDOST DDT DDX1 DDX24 DDX60L DECR2 DELE1 DENND1C DENND2D DENND4B DENR DGKA DHRS7 DIP2A DNAAF2 DNAJC13 DNPH1 DPY19L4 DPYD DRG2 DTX3 DUSP28 DYNLL1 DYNLRB1 DYNLT2B EBAG9 ECH1 EDF1 EEA1 EED EEF1A1 EEF1D EEIG1 EID1 EIF2AK1 EIF3A EIF3G EIF3J EIF4B EIF5B EIF6 ELF1 ELK3 ELMO1 EMC6 EML4 ENO1 EPRS1 ERCC4 ERGIC3 ERI3 EXOC4 FAHD2A FAM13B FAM217B FAM219B FASTK FASTKD5 FAU FBH1 FBXL17 FBXO11 FBXO33 FBXO38 FCER1G FCHSD2 FCMR FCN1 FDFT1 FDPS FGFR1OP2 FH FKBP11 FKBP1A FKBP2 FLNA FNIP1 FOSB FOXP1 FTL FURIN FUS FYN GABARAPL2 GALT GAPDH GART GIMAP4 GIMAP7 GM2A GMPS GNAQ GNG5 GNG7 GOSR2 GPATCH1 GPATCH8 GPCPD1 GPSM3 GPX1 GPX4 GRHPR GRIPAP1 GRK6 GSR GTF2A2 GTF3A GYPC H1-10 H1-2 H1-3 H1-4 H2AZ1 H2AZ2 H3-3A H3-3B H4C3 HADHA HARS1 HAUS3 HDAC6 HDLBP HELLS HELZ HERC1 HIGD2A HIVEP2 HLA-A HLA-B HLA-C HLA-DRA HNRNPA1 HNRNPK HOMER3 HP1BP3 HSPA8 HSPE1 ICAM2 IER3IP1 IFI27L1 IFITM3 IFNAR2 IK IL2RG ILF3 IMMP2L IMP4 INPP4B IQGAP2 IRAK1BP1 IRF1 ISY1 ITGB7 JAK2 JTB JUN KARS1 KDELR1 KDM6A KEAP1 KIAA1586 KLC1 KLF12 KLHDC3 KLHL6 KLRF1 KMT2A KNTC1 KPNA3 KPNA6 LACTB2 LAGE3 LAMTOR4 LARP4B LAX1 LBH LCMT2 LDHA LDHB LGALS1 LGALS3 LHPP LIMD2 LMBRD1 LMO7 LPIN1 LPP LRPAP1 LRRC37A2 LRRC41 LRRC47 LSM1 LSM2 LSM3 LSM6 LTB4R LYZ MAGEH1 MAML2 MAN2A2 MAP2K3 MAP3K11 MAP3K2 MAP4K1 MAPK3 MAPK8 MAPKBP1 MARCHF6 MAST3 MAT2B MCL1 MCM8 MCRIP1 MCRS1 MCTP2 MDH2 MED10 MED17 MED29 MESD MFF MIB2 MICOS10 MIF MIS18BP1 MOCS2 MOSPD2 MOV10 MPI MRFAP1L1 MRPL22 MRPL23 MRPL24 MRPL3 MRPL30 MRPL32 MRPL37 MRPL48 MRPL51 MRPL58 MRPS10 MRPS18A MRPS18B MRPS18C MRPS26 MRPS28 MRPS31 MRPS35 MRPS6 MRPS7 MSL1 MSN MT-ATP8 MT-CO1 MT-ND4 MT2A MTERF3 MTHFD1 MTHFD2 MTLN MTRES1 MVB12A MYBBP1A MYH9 MYL12A MYO1G MZT2A NARS1 NASP NCBP2 NCBP2AS2 NDUFA10 NDUFA11 NDUFA13 NDUFA2 NDUFA3 NDUFA7 NDUFA8 NDUFAB1 NDUFB11 NDUFB2 NDUFB4 NDUFB7 NDUFB8 NDUFC2 NDUFS2 NDUFS4 NDUFS5 NDUFS7 NDUFV2 NEDD8 NFAM1 NFKB1 NIBAN1 NIPA2 NKG7 NLRP2 NME3 NOA1 NOC2L NOP14 NPC2 NPDC1 NPHP3 NSD2 NSMCE1 NSUN4 NUDT17 NUDT5 NUMA1 NUP214 NUTF2 NXT1 OAZ1 ODF2L OGA ORMDL3 OSTC OTUB1 PABPC1L PAF1 PARL PARP1 PARP8 PARVG PBDC1 PBX2 PCGF5 PDCD5 PDCD6 PDCD7 PDE3B PDIA4 PDIA6 PEBP1 PGLYRP1 PHF8 PICALM PIGS PIM2 PINX1 PIP4K2A PITPNC1 PITPNM1 PKM PLAAT4 PLAC8 PLBD1 PLCD1 PLCL1 PLD3 PLP2 PMPCA PNKD PNRC1 POLR2E POLR2H POLR2I POLR2J POLR2L POMP POP5 PPA1 PPDPF PPIA PPIB PPIE PPM1B PPP1CC PPP1R10 PPP1R16B PPP1R18 PPP1R7 PPP1R8 PPP2CA PRDX1 PRDX2 PRKAR1A PRKCH PRKCSH PRMT1 PRPF18 PRR13 PRRC1 PSAP PSEN2 PSENEN PSIP1 PSMA4 PSMA7 PSMB3 PSMB7 PSMB8 PSMB9 PSME3IP1 PSMG1 PTBP2 PTGES3 PTMA PTMS PTP4A1 PTP4A2 PTPN11 PTPN4 PTPRC PTRHD1 PTTG1 PYURF QPCT RAB11B RAB37 RAB4A RAB5C RABAC1 RAC2 RACK1 RAD51C RANBP1 RAP2B RASA2 RBFA RBIS RBM27 RBM34 RBM42 RESF1 REX1BD REXO2 RFTN1 RFX3 RGS14 RGS2 RHBDD2 RICTOR RING1 RLF RLIG1 RNASE6 RNASEH2B RNASET2 RNF125 RNF166 RNF167 RNF19A RNF5 RNPC3 RNPEPL1 RO60 ROMO1 RORA RPA2 RPA3 RPL10 RPL11 RPL12 RPL13 RPL13A RPL15 RPL18 RPL18A RPL19 RPL21 RPL22 RPL23 RPL23A RPL24 RPL26 RPL27 RPL27A RPL28 RPL29 RPL3 RPL30 RPL31 RPL32 RPL34 RPL35 RPL35A RPL36 RPL37 RPL37A RPL38 RPL39 RPL41 RPL6 RPL7 RPL7A RPL8 RPL9 RPLP0 RPLP1 RPLP2 RPN1 RPS10 RPS12 RPS13 RPS14 RPS16 RPS18 RPS19 RPS19BP1 RPS2 RPS23 RPS24 RPS25 RPS26 RPS27 RPS27A RPS28 RPS29 RPS3 RPS3A RPS4X RPS4Y1 RPS6 RPS7 RPS8 RPS9 RPSA RRP1 RRP1B RRP9 RUFY2 RUNX1 RWDD1 S100A10 S100A11 S100A4 S100A6 S100A8 S100A9 SACM1L SATB1 SBNO2 SCCPDH SCFD1 SCNM1 SCO1 SDF2L1 SEC23B SEC61A1 SEC61B SELL SELPLG SEPTIN2 SEPTIN6 SEPTIN7 SERF2 SERPINA1 SERPINB6 SFPQ SFT2D1 SFXN3 SGK1 SH3BGRL3 SHC1 SHISA5 SIK3 SKAP1 SLAMF7 SLC1A5 SLC25A11 SLC25A22 SLC25A3 SLC25A39 SLC25A45 SLC33A1 SLC35A3 SLC35A4 SLC61A1 SLC75A1 SMARCA2 SMARCAD1 SMCHD1 SMIM10L1 SMIM15 SMIM26 SMIM29 SMIM7 SMYD3 SNAP29 SNF8 SNRNP27 SNRPD2 SNRPD3 SNRPF SNRPN SNW1 SOD1 SOS1 SOS2 SOX4 SPCS1 SPCS2 SPIDR SPINT2 SPN SPRTN SPTY2D1 SQSTM1 SRSF1 SRSF10 SRSF6 SSB SSBP4 SSH2 SSNA1 SSR2 SSR3 SSR4 SSU72 ST13 ST6GALNAC4 STARD10 STAT3 STAT6 STIM1 STING1 STK16 STMP1 STOML2 STX10 STX16 STXBP5 SUCLG1 SUGP2 SUGT1 SUMO3 SUPT20H SUPT4H1 SYF2 SYNGR2 TAF9 TAGLN2 TAOK3 TAP1 TAP2 TARDBP TARS3 TASOR2 TBC1D14 TBC1D4 TBC1D5 TBC1D9B TBCB TCF12 TENT5C TEX264 THAP2 THEMIS THOC7 TIA1 TIGIT TIMM10 TIMM8B TIMMDC1 TLE5 TMA7 TMBIM1 TMBIM6 TMED10 TMED3 TMED9 TMEM11 TMEM14C TMEM154 TMEM42 TMEM50A TMEM86B TMSB10 TMSB4X TMUB1 TNFRSF10C TNFRSF17 TNPO2 TNRC6B TPGS2 TPI1 TPM4 TPP1 TPT1 TRAP1 TRAPPC1 TRAPPC11 TRAPPC2B TRAPPC3 TRIM25 TRIM52 TRIQK TRMT112 TRNAU1AP TRUB2 TSFM TSLIG3B TSTD1 TTC31 TTN TUFM TUT4 TUT7 TXNDC17 TXNIP TYROBP TZMP1 U2AF1 U2AF1L4 UBAC1 UBAC2 UBB UBC UBE2G2 UBE2H UBE2S UBTF UCP2 UFM1 UHMK1 UQCR11 UQCRB UQCRQ URM1 UROS USP15 USP19 USP21 USP3 USP36 USP47 UTS2 UXS1 VAMP2 VAMP5 VASP VDAC1 VDAC2 VDAC3 VPS13B VTI1A WARS1 WASF2 WBP4 WDR1 WDR13 WDR26 WDR45 WDR76 WDR83OS WNK1 WSB1 XPO5 XRCC6 XRN1 YIF1B ZBED11 ZBTB20 ZC3H12A ZC3H7B ZCCHC7 ZDHHC20 ZFAND3 ZKSCAN1 ZNF10 ZNF146 ZNF224 ZNF226 ZNF384 ZNF493 ZNF518B ZNF561 ZNF615 ZNF644 ZNF655 ZNF699 ZNFX1 ZSCAN21
